Gene lists read by software from the paper's tables and supplementary files (Rummagene). Names were converted to human gene symbols, whatever the organism studied; row order is not kept.

Genes (5): VEGFD, NPPB, TRAP, PRELP, DCN
Column: 41598_2021_Article_84133.nxml--Protein
Caption: Of the 2**4**  Plasma proteins associated with disproportionate LA myopathy on multivariable linear regression in both PROMIS and Northwestern cohorts (validation)β-coefficientNT-proBNPaBNPaPRELPTRAPVEGFDDCN

Genes (10): EGFR, TGFB2, COL6A1, MMP2, VCAN, HSPG2, TGFB1, COL1A2, COL1A1, MMP3
Column: 41598_2021_84133_MOESM1_ESM.docx-4-Node_1
Caption: < 0 (indicative of LA myopathy) vs. those with residuals > 0 (Supplemental Table **S1**)  Supplementary Information

Genes (9): MMP3, COL1A1, VCAN, COL1A2, EGFR, COL6A1, TGFB1, MMP2, DCN
Column: 41598_2021_84133_MOESM1_ESM.docx-4-Node_2
Caption: < 0 (indicative of LA myopathy) vs. those with residuals > 0 (Supplemental Table **S1**)  Supplementary Information

Genes (10): LUM, ST3GAL3, B4GALT2, KERA, OMD, B3GNT3, B4GALT3, PRELP, ACAN, FMOD
Column: 41598_2021_84133_MOESM1_ESM.docx-5-Node_1
Caption: < 0 (indicative of LA myopathy) vs. those with residuals > 0 (Supplemental Table **S1**)  Supplementary Information

Genes (10): ACAN, PRELP, OMD, B4GALT2, OGN, B3GNT3, LUM, KERA, FMOD, ST3GAL3
Column: 41598_2021_84133_MOESM1_ESM.docx-5-Node_2
Caption: < 0 (indicative of LA myopathy) vs. those with residuals > 0 (Supplemental Table **S1**)  Supplementary Information

Genes (10): PDGFB, IGF1, VEGFD, EGF, KDR, HGF, FN1, THBS1, FLT4, ITGA9
Column: 41598_2021_84133_MOESM1_ESM.docx-6-Node_1
Caption: < 0 (indicative of LA myopathy) vs. those with residuals > 0 (Supplemental Table **S1**)  Supplementary Information

Genes (10): VEGFD, EGF, FLT4, THBS1, IGF1, TGFB1, KDR, HGF, PDGFB, ITGA9
Column: 41598_2021_84133_MOESM1_ESM.docx-6-Node_2
Caption: < 0 (indicative of LA myopathy) vs. those with residuals > 0 (Supplemental Table **S1**)  Supplementary Information

Genes (9): NFATC1, BGLAP, FLAD1, TNFSF11, BLVRB, ENPP3, TNFRSF11B, ENPP1, ACP5
Column: 41598_2021_84133_MOESM1_ESM.docx-7-Node_1
Caption: < 0 (indicative of LA myopathy) vs. those with residuals > 0 (Supplemental Table **S1**)  Supplementary Information

Genes (10): FLAD1, TNFRSF11B, ENPP1, ENPP3, NFATC1, CTSK, TNFSF11, ACP2, BLVRB, BGLAP
Column: 41598_2021_84133_MOESM1_ESM.docx-7-Node_2
Caption: < 0 (indicative of LA myopathy) vs. those with residuals > 0 (Supplemental Table **S1**)  Supplementary Information

Genes (6): NPPC, TNNI3, NPPB, NPR1, MYH6, NPPA
Column: 41598_2021_84133_MOESM1_ESM.docx-8-Node_1
Caption: < 0 (indicative of LA myopathy) vs. those with residuals > 0 (Supplemental Table **S1**)  Supplementary Information

Genes (9): NPPB, CRP, ATF2, NPR2, NPR1, TNNI3, NPPA, IDE, NPR3
Column: 41598_2021_84133_MOESM1_ESM.docx-8-Node_2
Caption: < 0 (indicative of LA myopathy) vs. those with residuals > 0 (Supplemental Table **S1**)  Supplementary Information

Paper: PMC7921666
